Paper: PMC12026597
Source: Rummagene, which extracts columns of genes from supplementary tables. Genes are given as human symbols even where the study used another organism, and not in the table's order.

Column: genes-16-00358.nxml-Table_3-Nearby_Gene
Genes (9): ATP13A4, FMO3, TTN, CACNA1D, HMCN2, KCNU1, EIF4E2, TLR5, SERPINA4
